Paper: PMC13780214
Gene lists read by software from the paper's tables and supplementary files (Rummagene). Names were converted to human gene symbols, whatever the organism studied; row order is not kept.

Column: 13059_2026_4237_MOESM2_ESM.xlsx-Sheet1-Table_S1_Variants_Benchmark; 13059_2026_4237_MOESM4_ESM.csv--Table_S2_Evaluation_data
Genes (39): ALK APC ARID1A ATM BBS12 BMPR2 BRAF BRCA1 BRCA2 CCND1 CFTR EGFR ERBB2 FAS G6PD HBB HTT IDH1 KCNQ1 LMNA MTHFR PAH PIK3CA POLE PRPH2 RAG1 RET SERPINA1 SLC24A5 SMAD4 SMARCA4 STK11 TET2 TOP1 TP53 TREX1 TSC1 UBE3A WAS
